Paper: PMC9024787
Source: Rummagene, which extracts columns of genes from supplementary tables. Genes are given as human symbols even where the study used another organism, and not in the table's order.

Column: antioxidants-11-00628.nxml--Unnamed_0
Caption: Master (Roche Diagnostics, Sigma-Aldrich Química S.A.) and gene-specific primers purchased from Invitrogen (shown in **Table 1**)  Sequence of primers used to analyse gene expression. CBS, cystathionine β-synthase; CSE, cystathionine γ-lyase; HO-1, heme oxygenase-1; MPST, 3-mercaptopyruvate sulphurtransferase; Nrf-2, nuclear factor-erythroid 2-related factor-2; RPL13, ribosomal protein large P13; YWHAZ, tyrosine 3-monooxygenase/tryptophan 5-monooxygenase activation protein zetaCBSCSEHO-1MPSTNrf-2RPLP13YWHAZ
Genes (5): NFE2L2, CBS, MPST, HMOX1, YWHAZ
